Source: Rummagene, which extracts columns of genes from supplementary tables. Genes are given as human symbols even where the study used another organism, and not in the table's order.

Genes (5): NFAT5 MGA MT-CO2 CDH1 CTNNB1
Column: 12967_2015_Article_492.nxml--Unnamed_0
Caption: complete list of primary antibodies and the corresponding experimental conditions are shown in Table **1**  Primary antibodies used in this studyNFAT5CDH1CTNNB1COX2MGAS1004A

Genes (857): GABPB1 CBFB TBPL1 NFATC4 BMAL2 TAF11 ZNF639 PURA WFS1 KAT5 JUNB POU2AF1 TAF2 TAF9 HDAC11 PKD2 ETV1 KAT2B IRAK3 XCL1 FZD2 SATB2 ANXA3 FBXL8 MED24 DRAP1 KIT ISL2 GPX3 LPXN CDKN2A FOXO3 TRAF3 PAXBP1 IKBKB ZNF138 TSC22D4 STAT6 FZD4 ZFHX4 HOXB2 ZNF133 MTA1 KAT6B GTF2A2 ID1 SMAD2 GTF3C3 NSD1 HHEX NFE2L3 SHOX2 BRD7 GTF2A1 SCAND1 MECOM TRIM22 HIF1A HOXA10 NKX3-2 HOXD9 KLF4 BATF2 NAB1 IRF3 ARID5B NACC1 GTF3C4 SUPT4H1 ATF6 ZNF281 MAFB MED1 NF1 ZNFX1 MMP14 TBX21 SPIB EVX1 FER RORA ENO1 GPBP1 LDB2 ZNF91 PPARA RFX3 PBX2 BTRC KLF12 CEBPG GSK3B NFKBID KRAS MED13L E2F5 KAT6A NR4A2 TMF1 BTG1 ID4 HOXB3 IVNS1ABP TLE4 CTCF ASCL2 GREM1 TRPS1 SMAD3 ZFHX3 AHR MITF TFEB ETS2 TCF7L2 KLF5 GTF3C2 PRKCI NFIL3 NFYA CENPF SIN3A CDK2 DHX33 TAF9B LPIN1 SOX9 ZNF268 TCF7L1 PRDM2 KLF9 ERC1 PEG3 MZF1 TFB2M MED23 TLE1 TWIST1 ADNP RPS3 ATF5 PTEN MED13 PPARD TAF4B RARG HMGB2 NR1D2 HOXD8 ZNF83 EPAS1 SP1 ZFP90 TAF13 HR KMT2B TCF25 CBFA2T3 REST RIPK1 PSIP1 NLRC3 PER2 TNF HSF2 MED15 CBX5 KDM5B SP100 ZNF397 NPAT SKI SIGIRR MLXIPL HMOX1 ADD1 PSMC5 TACC3 MLX BHLHE40 HSF1 ELK4 E4F1 STAT3 XRCC6 ENPP2 TAB3 SUMO1 TGFBR3 ZNF202 STAT4 JUN YAP1 ZFP36L2 RCOR2 TFAP2B PEX14 TCF3 YEATS4 CUX1 NUFIP1 TAF3 NCOR1 MEOX1 HMG20B POU6F1 HOXC4 SNAI2 SP140 CREB3L4 SMARCA4 GTF2H3 TRIM28 SATB1 FOXP1 TADA2A BCL6 TPP1 DIP2A FOXS1 PTGER3 WNT5A ZFPM1 TRIM21 UBN1 ELF4 PAX5 TSHZ3 NR5A2 ZKSCAN7 PURB RCOR1 FOXM1 STK36 KLF2 ELL RBPJ HOXB4 KDM1A WWP2 DACH1 FOXK2 ARID3A ZNF217 GTF2E2 ASCC1 ZNF140 CERS6 SOX17 RUNX2 TAX1BP1 ZNF165 SNAPC5 EGLN1 PTTG1 TFEC SMAD4 BRF1 HDAC2 FOXJ3 ERG ID3 TBX2 SIM2 CYLD ETV5 RCAN1 CREB3L1 JMY ESR1 MAX CEBPB MYOG RAD54L2 GLI3 SREBF1 SGK1 LRP5 GATA3 SOX10 YWHAZ TRIB1 SOX4 ZNF500 GATA2 MAFF MYNN SP4 TBX5 ZNF148 MEIS3 BHLHE41 PRKCQ TGFB1 ELP4 NFX1 RELB SP3 ELP3 VHL SIX1 KLF11 CAMK1D STING1 TNFSF4 ZNF92 ZMYND8 PER1 CERS2 TFAM HOXC9 EMX2 MED20 YBX3 BPTF DGKQ GTF2I MAP2K5 EDF1 NFYC ZFPM2 RIPK2 PBX1 MED30 CD40 MTF1 SOX11 MAPK11 TRIM25 MBTPS1 KLF3 JAK2 SMAD5 TERF2IP ZNF446 APBB2 ZBTB38 NOTCH1 BCOR MAF PMF1 HDAC7 ELF1 PITX1 CREBL2 BTK RERE GTF3C1 HOXC10 BACH1 ETS1 FOXC1 FOXO1 RFXAP BCL11B IRF9 TRRAP HOXB5 GMNN TRIM29 RBFOX2 PARP1 KAT2A MAPK9 FZD6 CHD4 MEOX2 ZGPAT FOXF2 HOXA3 CAT HOXC6 PRKCH ZNF367 TSC22D1 NFIC SUB1 TARDBP RUNX1T1 STAT5B FBXW7 TUT4 CD36 TNFRSF10A MBD1 ZEB2 MEF2D HLX RARA EBF1 BCL3 YY1 MED17 MEIS1 LZTS1 ELP2 DHX9 TONSL MYOCD NR2F6 AR PRKD2 DIP2C ZNF703 CMKLR1 ATF3 MYD88 GATAD1 PGR ZNF93 HDAC4 KLF10 SALL2 NFIB NOD2 RBCK1 ONECUT2 ETV7 MLLT10 NBN FOXP3 CREB3L2 PRKDC TEAD1 HIC1 PHF5A NANOG IRF4 NFATC1 BTG2 HCK ZNF227 ESRRG ELF5 NME1 TCF4 SOX6 ARNT2 CDH1 TBX3 ARRB2 MSL3 EN1 THRA HOXA1 MYBL2 MYPOP ATF4 PRICKLE1 UBE2I NFATC3 HOPX LDB1 GABBR1 CBL WNT2 TFDP2 ZBTB48 BLZF1 SPI1 MAMSTR TEF PRRX2 SOX12 CERS4 EBF4 CLOCK TFDP1 ITCH CTBP1 FZD1 MEIS2 TNFAIP3 UBXN7 HIPK2 L3MBTL4 MED25 TAF8 PSMD10 ELK1 ZNF24 PRNP CDK4 PRDX3 PHTF1 DNAJA3 CEBPD SRF PPARGC1B E2F6 MSRB2 AKT1 NOLC1 L3MBTL1 HES1 HDAC9 ZNF45 APBB3 ARID4A TNFRSF4 HNRNPAB HEYL MAVS NAA15 TULP4 JUND HDAC5 SLC2A4RG NR4A1 SIVA1 TSHZ2 CSRNP3 PTCH1 SPDEF AFF4 FDX2 PRKD1 HMX1 FOXQ1 FOSL1 ZXDA RBL1 TRIP13 ZNF207 MTDH NR3C2 SFRP4 NFIX PA2G4 SCML1 DDX1 ELL2 SOX13 ZNF396 ZHX1 GTF2B UBE2N NFE2L2 FLNA UFL1 ICAM1 CSNK2B KLF7 MED8 BRMS1 PIR ZNF75D GTF2F1 TTF2 TPT1 NR2F1 VEGFA MAFG MGA TBX15 MNX1 IRF8 TCF19 TP53 TADA3 IL1B NR3C1 RBL2 MED31 TRAF1 WWTR1 ARHGEF2 HOXD3 HOXA7 PCGF2 FOSL2 NLK SUPT6H ZSCAN29 TIRAP ELOA NR2F2 CAMTA2 CLPX ETV3 CRY2 SORBS3 AFF1 CTNNB1 TLR4 CREB3 KLF6 MEF2A SREBF2 REL E2F2 MYBBP1A MYC IKZF4 HLF MAZ TAB2 BACH2 TFAP2A ANKRD30A GLI2 RLIM ZKSCAN1 RPS6KA4 ZNF256 CLPB IRX1 VDR ZNF35 CBFA2T2 TFCP2L1 HEY2 AATF ZNF628 THRAP3 RXRB CALCOCO1 NFXL1 PRDM1 E2F7 ZSCAN18 TAF6 POU2F1 RNF19A TAL1 FOXN2 E2F1 CREM TBL1X E2F3 AIP KDM5A ATF7IP CHUK ZBTB18 ZBTB7B FUBP1 DDX5 AJUBA ZNF277 SOX5 MEN1 IRF1 ZFP36L1 RBM14 TCF12 NFKBIE NIF3L1 HMGA1 MAPK8 PBX4 LRP6 PRMT2 RELA EGR3 SOX18 FOS CREB1 SOX8 DR1 PSMD9 HOXA5 RFXANK DRG1 ETV4 HTT TP53BP1 POU2F2 GLIS3 HEY1 NLRC5 ZNF117 FOXJ1 TCEAL7 ETV6 CREBRF SETD6 DNMT1 PRDX2 ELK3 GABPA FOXP4 ZIC1 HOXB7 NMI MALT1 OVOL1 SRA1 BTAF1 PCGF1 TP63 MSC SMARCB1 CITED2 ZNF236 CLU HOXB6 TAF6L USP7 TAF12 IRF2 SPEN BMP7 IRAK1 RNPEP STAT1 GTF2H2 TFE3 IKZF1 SNF8 EOMES YBX1 ATF2 ZNF33A MAP3K13 ARNT TSHZ1 VAV1 RB1 GAS7 EP300 PLPP3 THRB TAF1 COMMD1 ELF2 CAPN15 TSC22D3 NPM1 TCF7 FOXP2 NPFF ADAM8 CNOT7 MED4 MSX1 NOD1 SIRT1 TLR3 FLI1 NFATC2 GTF3C6 ZNF41 HOXD4 PHF1 RAB18 STK4 PIM1 TLR2 TAF7 TAF5 ATF1 CREBZF ZSCAN20 CIITA NAB2 IRF7 NPAS2 ATF7 KMT2A HMGB1 SLC30A9 SNAPC2 CD34 ZNF213 ZNF135 TAF1B PRRX1 TEAD2 FOXN3 LHX6 TAF10 EGR1 CAPN3 GTF2H4 HCLS1 GLIS2 COMMD7 UHRF1 MAFK BCL2 ARRB1 GLMP E2F8 NFAT5 CYTL1 RPS6KA5 GTF2F2 MED19 NFYB TCF15 TFCP2 MYB AHCTF1 STAT2 ZSCAN2 PHLDA1 ZNF189 MAPK14 LCOR NR1H2 ZNF444 BCL10 IRX3 MED7 UBA2 ADNP2 RIGI MED16 MEF2C CDK9 EHF CARF ZHX3 RPS27A FOSB AEBP1 PRKCB TRERF1 ERF SOX2 MAP3K7 DDIT3 NFIA SOX7 MED6 LMO4 NAAA IKZF3 GATAD2B NFKB2 PPP2R5B MAPK1 SIX5 IRF6 CRY1 RUNX3 GATAD2A TCEA2 IL6 TEAD4 MED12 DDR2 GNPTAB TRIB2 LMO2 MSX2 SPHK1 CNBP MDFIC PLSCR1 BUD31 SMAD9 CNOT8 NLRP3 DEAF1 TCEAL1
Column: 12967_2015_492_MOESM4_ESM.xlsx-Table2_csv-Unnamed_8

Genes (386): SELENOM CYP4B1 ATF2 COL4A5 MYBL1 STON2 PPP2R2C OGN PRC1 CUX1 ARMCX4 SLC39A6 CLGN CLIC6 ADAM10 NCOA2 NADK2 LRP2 ICAM1 CALML5 TOPORS NCALD MRPS5 SBSPON STEAP4 NUP50 DDX3X TNFAIP6 RNASE4 AGTR1 TMPRSS3 NTN4 GAS2L3 DNAJC14 DTL ZBED6 TP53 DCLK1 SPTBN1 BUB1B CLDN1 PDIA4 APLP2 ANKRD11 SLC16A6 PCGF5 VANGL2 TGFBR3 LDLRAD3 SCAMP1 ARGLU1 UBN2 PKP2 CLIC4 KMO THBS1 CDH11 SLC4A7 SF1 PTGER3 POLQ ZFP36L2 JUND S100A8 MRPS30 PWWP3B DSC2 PRDX5 KIF18B MAN1A1 YWHAE NPY1R PGAP2 NPNT NNT KDM3B DLX2 HELZ NKTR EIF5A PPP1R10 PEX13 H1-2 RBM39 VIM C15orf40 FST IL6ST SHISA2 GASK1B RPL37A GSK3B RAI2 UBE2C NFKBIZ PRR11 PRLR COPG2 MLLT3 PACRGL HNRNPH1 PKIB CNN3 FAM110B CCNG2 PPP1R3C CD1E ZNF652 C5orf22 S100A9 IGFBP2 RNF19B GPR27 SPAG5 INAVA MFAP3 AFF3 CLN8 IFNGR1 GSN CXCL14 TBL1XR1 MAB21L4 ESR1 CX3CR1 MATN3 MKX PPP1R12B COL1A1 QSER1 CYP4F22 CRISPLD1 GTSE1 MARCKS MPP7 TAF9B CCNB2 TNFRSF19 PAFAH1B1 AURKA CHPT1 SLC25A46 CASP2 TRIM8 SLC6A4 ENPP5 LRRC17 CDKN3 RBBP4 SCUBE2 REPS2 RAB11B NRIP3 ANKRD36B SRPK2 HIPK3 B4GALT1 FSIP1 EFNB2 IFT38 SNRNP40 GAS1 CDC37L1 BIRC5 VAMP2 PDLIM4 FYB2 RPS23 ZNF608 HSPA2 CAPZA2 MX1 CYBRD1 SEPTIN9 SACK1D B2M TINCR RERG TRIM59 ADH1B TAOK1 TMEM33 KCNE4 RRM2 CYP4X1 PI15 AK5 GLUD2 IFT70A SLC44A1 AMFR MIPOL1 KDSR STC2 FGD3 NUSAP1 TNFSF10 SWAP70 CENPU CCAR2 COPG1 GLG1 MEX3D TMA16 SYTL4 MYBPC1 MAP3K1 CTNNB1 WFDC2 ILF3 MUC5B SGO2 PRRC2C HBS1L KHDC4 QNG1 PSD3 RAB8B ALDH3B2 SLC16A1 ACADSB TNRC6C ZBTB10 SEC14L1 XAF1 EIF4E3 SKIC8 SPRR1A RAB30 STYX SLC7A2 IRF6 NUMA1 MTMR1 ADAM17 SLITRK6 UBA6 SPEN REEP3 TPX2 NFAT5 PMAIP1 KIF5C KCND3 ONECUT2 SUDS3 MUC19 TMX1 ENC1 ATG16L2 MACO1 USP46 IFI44L AKIRIN2 ATAD2 CENPF OMD B3GNT2 RASEF DCAKD KMT5A SAMD9L RTN3 CANX FBLN1 SMARCA2 IGF1R GRP CFB SPATA6 SRGAP2 GMCL1 DDX17 SQLE TBX3 EEIG2 NR4A2 SNAP23 CNTNAP2 ZFP91 PGR MYB SYT17 DYNC1H1 CDC25A NDP LIN7C LPGAT1 STAT2 LTN1 PTPRJ SOX4 OGT TMC5 KCTD3 NAP1L3 DIRAS3 MAT2A DNAJC12 FUT8 SPIN3 RABGAP1L CEACAM5 ZBTB18 GLUD1 CITED2 EGR3 GSPT1 THOC6 ARPC4 IMPACT LRRN1 DNAH5 STAT3 GPATCH2 TOP2A SUSD3 PPFIBP1 BCL2 SUB1 FOS ARHGAP5 KMT2C ATP7B YWHAH UHMK1 MAPT MSI2 EIF2S3 CNOT6L RHOB SP1 ERP27 MIGA1 COMP VPS13B NAV1 PDGFC NEGR1 NTRK2 TGFB2 PDK4 PTPRG INPP4B HHEX ELAPOR1 TACC1 SEPTIN11 MKI67 NEFH VTI1A ASPN ISG15 SFRP4 CYBB CIMAP1B ERBB4 NFIA BMPR1B MGA TXNDC16 SOX9 ZDHHC13 KMT2A H2BC12L C1orf21 NXPE3 FMNL2 CYP4Z1 ABCD3 SERPINA3 COL6A1 EPN3 AP1AR STK32B TBC1D9 DNAAF2 DEGS2 HELLS PNMA2 EGFR IFI27 GATM CDH1 EBF1 CDK9
Column: 12967_2015_492_MOESM1_ESM.xlsx-Selected_FC0_58_p0_05_txt-Unnamed_1

Paper: PMC4438533
